Paper: PMC12784310
Source: Rummagene, which extracts columns of genes from supplementary tables. Genes are given as human symbols even where the study used another organism, and not in the table's order.

Column: v1.xml-Table_3-Protein_abbreviation
Genes (14): CCL19, CCL25, CCL28, CCL4, CXCL10, FABP2, IL2RB, IL33, MERTK, MMP9, NPPB, OSM, PRELP, TGFA
